Source: Rummagene, which extracts columns of genes from supplementary tables. Genes are given as human symbols even where the study used another organism, and not in the table's order.

Genes (130): INSIG2 ID4 RPL39L TIAM1 RRP1 UQCRC2 MSRA IGF1R DHRS12 PTCH1 SOCS2 TBX3 ATP12A NMD3 NOAZFP SEC61G MRPL44 CRIM1 SLC2A1 ADM TGFBR3 RPL31 DLX2 XCL1 TNFRSF1B ISX PROKR2 AADAT EBF1 NOS1 PRDM13 IKZF1 TEK SFRP1 HSPB1 CD53 SERPINB8 CHRM3 BMP3 VEGFA SLC6A6 FLRT2 GLP2R ESR1 FOXP1 HOXD13 CSHL1 FABP3 ADORA3 TNFRSF13C MRPL13 TBXT SETDB2 WNT5A NMU FOXA1 PTGS2 EN1 LMX1A MMP9 TNFSF18 CAT MEOX2 FGL2 SLC27A2 TP63 SLC25A13 MSX2 AGTR1 SPRY1 CNTN2 VAX2 MRPS11 CRYL1 KRT80 CTSB LSG1 FAM241A PHOX2B IRF2 OR10H5 RDH10 PAX9 F3 PAX3 MGAT4C SSTR1 EYA2 MKI67 SIM1 CORT GRPEL1 BCL2 NVL DDAH1 DAB1 C1orf21 IGF1 FGFR2 CASP3 AHR NFIA MRPS9 BOLA3 OTX2 GCH1 PDCD1LG2 ETS1 FNDC5 IDH3A FOXL1 IFI27 TGFBR2 FADS2 SLC2A5 RIPPLY3 RIPK2 MMP20 MEOX1 SDS MRPS24 GJA5 RPL41 ZBTB20 NEUROD1 RPL14 VAV3 BMP4 EMCN HMOX1
Column: pone.0124964.s009.xlsx-Sheet1-Gene
Caption: uncovered with CNV being adjusted. The statistics of these eQTL SNPs were summarized in **S2 Table**  Detailed statistics of the uncovered WDR5 eQTL SNPs and the associated genes.‘eQTL SNP’ lists the SNPs whose expression significantly associated with WDR5 expression; ‘eQTL source’ shows the data used for the eQTL analysis, with ‘TCGA’ and ‘TCGA_coCNV’ each representing the usage of TCGA data without and with CNV being adjusted, respectively; ‘eQTL p_TCGA’ and ‘eQTL p_TCGA_coCNV’ each shows the eQTL p value without and with CNV being adjusted using TCGA data, respectively. ‘Gene’ lists the genes mapped to these eQTL SNPs with statistical significance by GRAIL, with the GRAIL p value showing in ‘GRAIL p’. ‘BM p’ shows the p value from BreastMark in survival analysis of the corresponding gene; ‘BM ratio’ lists the hazard ratio in the survival analysis for each gene; ‘BM n’ and ‘BM events’ are the number of patients and events, respectively, used in the survival analysis. ‘Chromosome’ is the chromosome where the corresponding gene and SNP are located.(XLSX)  Click here for additional data file

Paper: PMC4565643
